Gene lists read by software from the paper's tables and supplementary files (Rummagene). Names were converted to human gene symbols, whatever the organism studied; row order is not kept.

Genes (7): CDH5, KDR, KRT19, MACC1, PECAM1, TWIST1, TWIST2
Column: oncotarget-06-11492-s001.pdf-8-MACC1
Caption: 4th panel. Hematoxylin and Eosin (H&E) staining showed red blood cells in VM structures (**Figure S1**)

Paper: PMC4484471
